Paper: PMC5693929
Source: Rummagene, which extracts columns of genes from supplementary tables. Genes are given as human symbols even where the study used another organism, and not in the table's order.

Column: 41598_2017_16084_MOESM1_ESM.doc-2-Genes
Caption: were clustered with the subspecies O. hupensis hupensis rather than other subspecies (Supplementary Fig. **S1**)  Supplementary Information
Genes (9): AS3MT BHMT CEBPA FAP LRP5 P4HA2 PABPC4 PGGHG TEN1
